Source: Rummagene, which extracts columns of genes from supplementary tables. Genes are given as human symbols even where the study used another organism, and not in the table's order.

Genes (6): ALDH1A1, GAPDH, JMJD6, POU5F1, SNAI2, SOX2
Column: 41392_2025_2471_MOESM1_ESM.docx-0-

Paper: PMC12665795
